Paper: PMC3721394 (part 1 of 2)
Gene lists read by software from the paper's tables and supplementary files (Rummagene). Names were converted to human gene symbols, whatever the organism studied; row order is not kept.

Column: bjc2013283a.nxml--Gene_symbol
Caption: or in cell regulatory processes or which are relevant to retinal/photoreceptor development and function (**Table 5**)  Differentially expressed genes on chromosomes 1q, 6p and 16qCKS1BHDGFVANGL2NUF2CENPLCACYBPASPMKIF14NR5A2YOD1NEK2CENPFPRIM2MCM3BMP5TFAP2DOPN5RUNX2UHRF1BP1CDC5LSTK38USP49POLHFOXP4PIM1TEAD3DAXXKIFC1EHMT2FANCEE2F3JARID2DEKCDKAL1NUP153SOX4RNF182PRPF4BRNF8N4BP1CHD9RBL2RPGRIP1LRSPRY1BBS2CNOT1NAE1PRMT7SF3B3TERF2WWP2TXNL4BCDK10USP10FBXO31TCF25
Genes (56): ASPM BBS2 BLTP3A BMP5 CACYBP CDC5L CDK10 CDKAL1 CENPF CENPL CHD9 CKS1B CNOT1 DAXX DEK E2F3 EHMT2 FANCE FBXO31 FOXP4 HDGF JARID2 KIF14 KIFC1 MCM3 N4BP1 NAE1 NEK2 NR5A2 NUF2 NUP153 OPN5 PIM1 POLH PRIM2 PRMT7 PRP4K RBL2 RNF182 RNF8 RPGRIP1L RSPRY1 RUNX2 SF3B3 SOX4 STK38 TCF25 TEAD3 TERF2 TFAP2D TXNL4B USP10 USP49 VANGL2 WWP2 YOD1

Column: bjc2013283x2.xls-Table_S1-Unnamed_2
Caption: Click here for additional data file
Genes (1972): A2M AAGAB AARS1 AASS ABCA4 ABCA7 ABCA8 ABCC5 ABCD2 ABCD3 ABCF3 ABCG1 ABHD10 ABHD12B ABHD17B ABHD8 ABI3BP ABLIM1 ABLIM3 ACAD11 ACADSB ACAP2 ACBD5 ACHE ACO2 ACOX1 ACP5 ACSL1 ACSL3 ACSL4 ACTR10 ACTR6 ACVR2A ADAM32 ADAM9 ADD1 ADD3 ADGRL2 ADGRL3 AFG3L2 AFTPH AGK AGL AGPAT3 AGT AGTPBP1 AHCYL2 AHNAK AHNAK2 AHR AIFM1 AIG1 AIPL1 AK1 AK9 AKAP11 AKAP12 AKIRIN1 AKR1C3 AKTIP ALDH2 ALDH5A1 ALDH6A1 ALDH9A1 ALDOC ALPL AMD1 AMIGO2 AMMECR1 AMN1 AMPH ANAPC13 ANAPC15 ANAPC16 ANGEL1 ANGEL2 ANK2 ANK3 ANKH ANKMY2 ANKRD13C ANKRD18A ANKRD33 ANKRD42 ANKS1A ANO10 ANO2 ANP32E ANXA4 ANXA5 ANXA6 ANXA7 AP1B1 AP1G1 AP3M2 AP5M1 APBA1 APBA2 APC APH1B APLP2 APOE APOL2 APPBP2 AQP4 ARCN1 ARFGAP2 ARHGAP10 ARHGAP12 ARHGAP26 ARHGAP29 ARHGAP5 ARHGEF26 ARHGEF3 ARID4A ARID5B ARK2N ARL13B ARL3 ARL6IP5 ARLN ARMC10 ARMC9 ARMCX3 ARPC3 ARR3 ARRDC1 ARSG ASAH1 ASB13 ASNS ASPH ASTN1 ATAD1 ATF7IP2 ATG14 ATG2B ATG4A ATG4B ATL2 ATMIN ATP11B ATP13A2 ATP1A1 ATP1A2 ATP1B2 ATP2B4 ATP2C1 ATP5F1A ATP5F1B ATP5F1C ATP5F1D ATP5ME ATP6AP2 ATP6V0A1 ATP6V0B ATP6V0D2 ATP6V1A ATP6V1B2 ATP6V1C1 ATP6V1D ATP6V1H ATP8A2 ATP9B ATPAF1 ATPSCKMT ATRN ATRX ATXN7L3 ATXN7L3B AVPI1 AZIN1 B3GALT2 B3GAT1 B3GAT3 B3GNT2 B4GALT1 BACC1 BAMBI BBOF1 BBS12 BBS4 BBS5 BBS9 BBX BCAS3 BCAT1 BCHE BCKDHA BCL2L13 BCL2L2 BCL6 BCO2 BDH1 BEX1 BHLHE22 BHLHE40 BHLHE41 BICDL1 BKGD BLTP1 BLVRA BMAL1 BMI1 BMPR1B BNIP2 BORCS7 BPNT2 BRMS1L BSPH1 BTD BTG2 C15orf61 C17orf75 C18orf32 C1D C1GALT1C1 C1QL1 C1QL2 C1QTNF3 C2orf42 C6orf62 C7orf25 C8orf33 C9orf78 CA10 CA11 CA14 CA5B CAAP1 CAB39 CAB39L CABP1 CABP4 CABP5 CACNA2D4 CACNB2 CACNG2 CACNG3 CACNG7 CADM1 CADM2 CADM3 CALB1 CALB2 CALCOCO2 CALM1 CAMK1D CAMK2D CAP2 CAPNS1 CAPZA2 CAPZB CARF CARTPT CASQ1 CAST CASZ1 CATSPER2 CAV2 CBX6 CBX7 CCDC127 CCDC136 CCDC146 CCDC186 CCDC47 CCDC7 CCDC80 CCND2 CCPG1 CCS CCT2 CCT4 CD47 CD63 CD9 CD99L2 CDC26 CDC37 CDC37L1 CDC42EP4 CDH12 CDKL2 CDKL3 CDKL4 CDO1 CDON CDR2 CDS1 CELF2 CEMIP2 CEP104 CEP126 CEP44 CEP70 CERT1 CES1 CETN3 CFAP210 CFAP221 CFAP263 CFAP298 CFAP36 CFAP43 CFAP44 CFAP54 CFI CFL2 CGGBP1 CGNL1 CHCHD2 CHCHD7 CHD9 CHL1 CHMP1B CHMP2B CHRDL1 CHRNA6 CHRNB3 CHST2 CHURC1 CIPC CIRBP CLASP2 CLCN3 CLCN4 CLIP2 CLK4 CLPX CLSTN1 CLTA CLTB CLTC CLU CLUL1 CLVS2 CMTM4 CNBP CNDP2 CNGA1 CNGB1 CNKSR2 CNPY4 CNTN4 COA3 COA5 COA8 COG2 COG6 COG7 COPB1 COPB2 COPS7A COPS8 COQ10B COQ7 COX11 COX14 COX17 COX19 COX6C COX7A1 COX7B COXFA4 CP CPE CPEB3 CPEB4 CPLX4 CPNE6 CPSF2 CPT1A CRABP1 CRB1 CRIM1 CROCC CROT CRTAC1 CRY2 CRYAA CRYAB CRYL1 CSNK1A1 CSNK1G3 CSPP1 CTCF CTH CTNNA2 CTR9 CTSF CTSV CTTNBP2 CUL5 CUTC CXCL14 CYB5D1 CYB5R2 CYBRD1 CYCS CYLD CYP2J2 CYP4V2 DAO DAP3 DAZAP2 DBP DCAF11 DCAF8 DCBLD2 DCDC1 DCLK1 DCPH1 DCUN1D1 DCUN1D2 DCUN1D5 DCXR DDB1 DDC DDIT4 DDRGK1 DDX1 DDX19A DDX24 DDX25 DDX3X DDX41 DDX42 DDX6 DDX60L DEFB119 DENND10 DENND11 DENND4A DENND5B DEXI DGKE DGKI DHRS11 DHRS7 DIAPH1 DIO2 DIP2A DIP2B DIPK1C DIRAS3 DIS3L DISC1 DKK3 DLD DLG2 DMD DNAAF4 DNAH14 DNAH17 DNAH2 DNAH7 DNAI4 DNAI7 DNAJA2 DNAJA4 DNAJB4 DNAJC10 DNAJC11 DNAJC16 DNAJC18 DNAJC19 DNAJC27 DNAJC3 DNAJC30 DNAJC7 DNAL1 DNER DNHD1 DOCK10 DOK5 DPCD DPP6 DRC3 DRD1 DRD4 DSCAML1 DSP DSTN DUSP1 DUSP6 DYNC1H1 DYNC1I1 DYNC1LI2 DYNC2H1 DYNLT3 ECEL1 ECHS1 ECPAS EDF1 EDIL3 EEF1A1 EEF1AKMT1 EFCAB14 EFCAB6 EFEMP1 EFNB2 EFR3A EGF EGR1 EHD3 EID1 EIF1 EIF1AX EIF1AY EIF2B3 EIF4A2 EIF5 EIF5AL1 EIF5B ELMOD1 ELOVL4 ELOVL7 ELSPBP1 EMB EMC1 EMC3 EMC6 EML2 EML3 ENO1 ENO2 ENOPH1 ENOSF1 ENTPD4 ENTREP1 EPAS1 EPB41 EPB41L2 EPB41L4A EPHA3 EPS15 ERAP1 ERCC4 ERCC5 ERLEC1 ERLIN2 ERMARD ERO1B ESF1 ESRRB ETFRF1 ETV5 EVI5 EWSR1 EXOC3 EXOC4 EXOC8 EXTL3 EZH1 F13A1 F2RL2 F3 FAAH2 FABP12 FABP3 FABP7 FADS3 FAIM FAIM2 FAM110B FAM114A2 FAM135A FAM149A FAM151B FAM162A FAM169A FAM174A FAM177A1 FAM3C FAM76A FAM91A1 FAN1 FANCF FANK1 FASTKD2 FBH1 FBXL13 FBXL3 FBXO16 FBXO21 FBXO32 FBXO34 FBXO9 FEM1A FEM1C FEZ1 FEZF2 FGD4 FGF13 FGF14 FGF9 FGFR1OP2 FHIP1A FIG4 FKBP14 FKBP3 FKBP4 FKBP9 FOS FRA10AC1 FRMD4B FRMD5 FRMPD1 FRMPD2 FRMPD4 FRZB FSCN2 FSTL1 FUT3 FXR1 FXR2 FYTTD1 FZD6 G6PC2 G6PD GABARAPL1 GABRA1 GABRB1 GABRG1 GABRG2 GABRG3 GABRR1 GABRR3 GAD2 GADD45B GALNT15 GALNT17 GALNT2 GALNT4 GALNT7 GAN GAPVD1 GAREM1 GART GATB GATD3 GBA2 GCC2 GDF10 GEM GET4 GFAP GFM1 GFRA2 GHITM GIPC3 GLB1L2 GLG1 GLI3 GLMN GLOD4 GLRA2 GLS GLTP GLUL GM2A GMEB1 GNAI1 GNAO1 GNAT1 GNB1 GNB5 GNG7 GNGT1 GOLGA1 GOLGA3 GOLGA4 GOLIM4 GOLT1B GOT1 GPALPP1 GPATCH11 GPD1L GPI GPM6B GPR108 GPR137B GPR155 GPR158 GPR160 GPR37 GPRASP1 GPRASP2 GPRC5B GPX3 GRB10 GRIA1 GRIA2 GRIA4 GRID2 GRIK1 GRIN1 GRIPAP1 GRK1 GRK4 GRK7 GRM1 GRTP1 GSAP GSKIP GSN GSTM5 GSTT1 GTF2B GTF2E2 GTF2H3 GTF2I GTF2IRD2 GTF2IRD2B GTF3C3 GTPBP4 GUCA1B GUCY1A1 GUCY1B1 GUCY2F GUK1 GYG1 H4C2 HABP4 HADHB HARBI1 HBP1 HCCS HCN1 HCN2 HEATR5A HECTD1 HECW1 HEPH HERC3 HERC4 HERPUD1 HES1 HEY2 HHATL HIBADH HIF1AN HIGD1A HINT3 HIPK3 HIRIP3 HIVEP2 HK1 HK2 HKDC1 HLF HMGCL HNRNPH2 HNRNPM HOMER1 HOOK1 HOOK3 HPCAL4 HPRT1 HPS5 HSD17B12 HSD17B14 HSD17B2 HSDL1 HSDL2 HSPA12A HSPA4 HSPB8 HTATSF1 HTRA1 HYCC1 HYCC2 IARS2 IBTK ID3 ID4 IDH3A IDI1 IDS IER2 IFIT1 IFNAR1 IFNGR1 IFRD1 IFT38 IGF1R IGF2BP2 IGFL4 IKBKB IKZF5 IL18 IMPA1 IMPG1 INPP4A INPP5A INPP5B INSIG2 INTS10 INTS8 IPO11 IPO8 IQCK IREB2 IRF2BPL ISL1 ISY1 ITFG1 ITGA6 ITGAV ITM2B ITPR2 JAG1 JAGN1 JAK1 JAKMIP1 JAM3 JCAD JKAMP JUNB KAT8 KBTBD2 KCNA2 KCNAB1 KCNB1 KCND3 KCNH5 KCNIP2 KCNJ10 KCNJ13 KCNJ14 KCNJ2 KCNJ3 KCNK1 KCNMA1 KCTD7 KCTD8 KDM3B KDM5B KDR KDSR KGD4 KHDRBS2 KIAA0232 KIAA0319L KIAA0513 KIAA0825 KIAA1671 KIDINS220 KIF21A KIF3A KIF3B KIF5A KIF5C KIF9 KIFAP3 KIFBP KIFC3 KIN KIT KITLG KLC2 KLHDC1 KLHDC2 KLHL11 KLHL14 KLHL18 KLHL24 KLHL27 KLHL41 KLHL5 KLHL8 KNOP1 KPNA4 KPNA5 KRAS KRI1 KRT222 KTN1 LACTB2 LAMP2 LAMP5 LAP3 LARP4 LARS1 LDOC1 LEO1 LGALSL LGR4 LIAT1 LIFR LIMCH1 LIN7A LIN7B LITAF LIX1 LMLN LNX2 LONP1 LONRF1 LONRF2 LRIF1 LRIG2 LRIT2 LRP1 LRP2 LRPPRC LRRC39 LRRC4C LRRFIP1 LRRTM4 LRTM1 LSAMP LSM14A LTV1 LYAR LYPLAL1 LYRM7 LYRM9 LYSMD3 LYST LZIC MAB21L2 MACIR MADD MAGI2 MAGI3 MAL MAN1A1 MAN2A2 MANBA MAOB MAP1A MAP1LC3A MAP2K5 MAP3K2 MAP3K5 MAP7 MAP7D2 MAPDA MAPK10 MAPK6 MAPK8IP3 MAPK9 MAPKAP1 MAPRE3 MARCHF2 MARCHF9 MARK3 MARVELD2 MAT2B MATN2 MBNL1 MBNL2 MBTPS1 MCAT MCCC1 MCCC2 MCF2L2 MCFD2 MCUR1 MDGA2 MDH1B ME1 ME2 MECR MED10 MED11 MED6 MEF2C MEF2D MEGF8 MEIS1 MESD METTL2A METTL5 MFAP1 MFGE8 MFN1 MFN2 MFSD1 MGARP MGAT1 MIA3 MICOS10 MID2 MIGA1 MIMS1 MINAR1 MINDY3 MITD1 MKKS MKLN1 MKNK2 MKRN1 MLF1 MLYCD MMGT1 MOB1A MOCS2 MORC3 MPHOSPH10 MPHOSPH6 MPHOSPH8 MPP2 MPP7 MREG MRFAP1 MRPL23 MRPL24 MRPL42 MRPL57 MRPS10 MRPS28 MRPS35 MRS2 MSANTD4 MSI2 MSRB3 MTA2 MTERF4 MTFR1L MTM1 MTMR14 MTO1 MTRES1 MTUS1 MTUS2 MUL1 MYCBP2 MYL5 MYNN MYO5B MYO6 NAA30 NAAA NALCN NAP1L2 NAP1L3 NAP1L5 NAPB NAPEPLD NAPG NARS1 NBR1 NCALD NCEH1 NCKAP1 NCOA1 NCOA3 NCOA7 NDFIP1 NDFIP2 NDNF NDP NDRG4 NDUFA1 NDUFA11 NDUFA13 NDUFA5 NDUFAB1 NDUFAF1 NDUFB5 NDUFB7 NDUFB9 NDUFC1 NDUFS1 NDUFS6 NDUFV1 NEBL NEFH NEFL NEFM NEK7 NEURL1 NFE2L1 NFE2L2 NFYB NGFR NGRN NIPAL3 NKIRAS1 NLGN1 NLGN4X NMD3 NME7 NMRK1 NMT1 NOAZFP NOLC1 NOMO3 NOP9 NOTCH2 NPVF NR1D1 NR1H2 NR2E1 NR2E3 NR3C1 NR3C2 NRG4 NRIP3 NRL NRSN1 NRTN NRXN3 NSF NSFL1C NSG1 NSMCE1 NSMCE2 NT5DC1 NT5E NTM NTRK2 NUAK1 NUB1 NUBP1 NUDCD2 NUDT12 NUP107 NXPE3 OARD1 OAT OCRL OGA OGDH OMA1 OPCML OPHN1 OPN1LW OPTN OR5P2 OR5P3 OR6B3 ORC3 ORC4 OSBP2 OSBPL2 OSER1 OSTF1 OTUD4 OTUD5 OTUD7B OVCH2 OXR1 P3H2 P4HA1 PACSIN1 PADI2 PAF1 PAIP1 PAIP2B PAK3 PALS1 PAM PARK7 PARL PARVA PATJ PAX6 PCARE PCCB PCDH15 PCDH9 PCGF5 PCMTD1 PCMTD2 PCNX1 PCNX2 PCP2 PCP4 PCSK1 PCSK2 PCYOX1 PCYT1B PCYT2 PDC PDCD2L PDCD4 PDCL PDE12 PDE3A PDE6A PDE6B PDE6D PDE6G PDE8A PDE8B PDGFRA PDHA1 PDIA3 PDIA6 PDLIM5 PDZD4 PDZD8 PEBP1 PEBP4 PEX14 PEX19 PFKFB2 PFKL PFKM PGM1 PGM2 PGM5 PHF20 PHLDA1 PHLPP2 PHYHIPL PI4K2A PI4KB PIGB PIGH PIGN PIH1D2 PIK3CA PIK3CB PIK3R3 PIKFYVE PINK1 PIP4K2A PIP4P1 PIP4P2 PIP5K1B PITPNA PJA1 PJA2 PKM PKP1 PLA2G4C PLA2R1 PLAAT3 PLCB1 PLCD4 PLCH1 PLCH2 PLEKHB1 PLEKHB2 PLEKHF2 PLEKHG1 PLEKHM3 PLPP2 PLPP3 PLRG1 PLS1 PLXDC2 PNMA1 PNMA2 PNP PNRC1 POC5 PODXL POLE4 POLR2B POLR2C POLR3A POLR3GL PON2 PPA1 PPARA PPARGC1B PPCS PPEF2 PPIC PPIH PPIL4 PPIL6 PPM1B PPM1K PPP1R1A PPP1R3C PPP1R3F PPP1R9A PPP2CB PPP2R2A PPP2R2C PPP2R5A PPP2R5B PPP3CB PPP3CC PPP3R1 PPP4R2 PPP6R2 PPT1 PPTC7 PRDM5 PRDX5 PRELID2 PRELP PREP PREPL PRKAA2 PRKACA PRKAR1A PRKAR1B PRKCA PRKCB PRKCE PRKCZ PRKRA PRMT9 PRNP PROX1 PRPF6 PRPH2 PRPS1 PRPSAP2 PRSS35 PSAP PSD PSD3 PSMA5 PSMB1 PSMB3 PSMC2 PSMC5 PSME3IP1 PSTPIP2 PTCD2 PTGDS PTGR1 PTH2R PTK2 PTN PTPA PTPN11 PTPN20 PTPN4 PTPRG PTPRR PTPRU PURB PVALB PYGL PYROXD1 QDPR QNG1 RAB10 RAB11FIP4 RAB18 RAB1A RAB21 RAB2A RAB3C RAB3IP RAB6B RABEP1 RABGEF1 RABGGTB RAD17 RAD21 RALB RANBP3L RANGRF RAP1B RAP1GAP RAP1GDS1 RAPGEF2 RAPGEF4 RARRES2 RASD1 RASGRF1 RASGRP1 RASSF2 RASSF4 RBAK RBFOX2 RBKS RBL2 RBM12B RBP3 RBSN RCAN2 RCHY1 RDH10 RDH12 RDH8 RDX REEP2 REEP6 REPS2 REST RETREG1 RFFL RFTN2 RGR RGS7 RGS7BP RGS8 RGS9 RGS9BP RHO RHOT2 RIC8B RILPL1 RIMS2 RLBP1 RMC1 RMND5A RNASEK RNF10 RNF11 RNF121 RNF141 RNF149 RNF150 RNF170 RNF180 RNF20 RNF34 RNF6 RNF7 RO60 ROM1 RP1 RP1L1 RPE65 RPGRIP1 RPH3A RPL21 RPL22 RPL27A RPP14 RPS19BP1 RPS6KA2 RPS6KA3 RPS6KA6 RRAGA RRAGD RRBP1 RRH RRN3 RRP1B RS1 RSBN1L RSF1 RSKR RSRP1 RTBDN RTF2 RTL8C RTN4 RUFY3 RUNDC1 RWDD2A RYR2 S100A10 S1PR1 SAFB2 SAG SAMD11 SAMD7 SAMD8 SAR1B SARAF SART1 SART3 SAT2 SATB1 SAV1 SBNO1 SCAMP5 SCAPER SCARB2 SCG2 SCN1A SCN7A SDAD1 SDC4 SDE2 SDF2 SDF4 SDHAF2 SDHAF4 SDR39U1 SEC14L2 SEC22B SEC22C SEC23IP SEC62 SEL1L SEL1L3 SEMA3A SEMA3E SEMA7A SENP2 SENP6 SERINC1 SERINC4 SERPINB1 SERPINI1 SESN3 SETD4 SETD7 SETDB2 SF3B2 SFMBT2 SGIP1 SGMS1 SGTB SH2D4A SH3BGRL2 SH3TC2 SHROOM2 SIK2 SIPA1L2 SKIC8 SLC12A5 SLC12A7 SLC15A2 SLC15A3 SLC16A1 SLC16A6 SLC17A6 SLC17A7 SLC1A3 SLC20A2 SLC22A15 SLC24A1 SLC24A3 SLC25A22 SLC25A23 SLC25A25 SLC25A32 SLC25A33 SLC25A4 SLC25A51 SLC26A2 SLC2A3 SLC30A5 SLC30A9 SLC32A1 SLC33A1 SLC35A1 SLC35A3 SLC35A5 SLC35D1 SLC35F2 SLC38A3 SLC39A12 SLC40A1 SLC45A4 SLC46A3 SLC4A10 SLC4A5 SLC4A7 SLC6A1 SLC6A17 SLC6A6 SLC7A11 SLC7A14 SLC7A2 SLC7A5 SLC7A8 SLC9A6 SLC9D1 SLCO4A1 SLITRK1 SLITRK2 SLMAP SLN SLTM SLU7 SMAP2 SMIM24 SMPD3 SNAP25 SNCB SNRPD3 SNTA1 SNTB2 SNTG1 SNTG2 SNW1 SNX1 SNX10 SNX14 SNX18 SNX25 SNX4 SOCS5 SOD1 SOD2 SORBS2 SPAG7 SPARCL1 SPART SPATA7 SPCS3 SPHKAP SPINK4 SPINT2 SPOCK1 SPOCK2 SPOCK3 SPON1 SPOP SPP1 SPRED1 SPRED2 SPRY2 SPRYD3 SPRYD7 SPTAN1 SPTBN1 SPTBN2 SPTBN5 SQSTM1 SRGAP1 SRL SRP68 SRRM3 SRSF4 SRXN1 SSR3 SSR4 SSX2IP ST18 ST3GAL1 ST3GAL5 ST6GALNAC2 ST7 STAC STAC2 STAG1 STAT3 STEEP1 STIM2 STK11 STK33 STK35 STK39 STPG2 STRAP STRBP STUB1 STX1B STX7 STX8 STXBP3 STXBP5 SUB1 SUCO SUGT1 SULF1 SUMO1 SUMO3 SURF6 SV2B SV2C SWT1 SYAP1 SYBU SYDE2 SYF2 SYN1 SYNE1 SYNE3 SYNJ1 SYNPR SYP SYT2 TACR3 TADA2B TAF7 TAFA3 TAGLN3 TANC1 TAOK3 TAPBP TARS1 TASOR TAX1BP1 TBC1D10A TBC1D14 TBC1D32 TBC1D9 TBCA TBCCD1 TBL1X TBX2 TCAIM TCEA1 TCEAL1 TCEAL2 TCEAL6 TCEAL8 TCF25 TCP11L2 TDRD7 TECPR2 TECR TEF TERF2 TERF2IP TES TEX2 TEX261 TF TFAP2B TFAP2C TFCP2 TFPI TFPI2 TFPT TFRC TGFB2 THRA THRAP3 THSD7B THUMPD1 THY1 TIGD2 TIGD4 TJP2 TLCD5 TM2D2 TM7SF2 TMBIM4 TMCC1 TMED8 TMED9 TMEM106B TMEM109 TMEM117 TMEM138 TMEM165 TMEM168 TMEM196 TMEM203 TMEM216 TMEM229B TMEM230 TMEM232 TMEM237 TMEM242 TMEM245 TMEM266 TMEM50B TMEM59 TMEM59L TMEM63B TMEM67 TMEM87A TMEM87B TMF1 TMOD1 TMT1A TMTC1 TNFAIP3 TNIK TOB1 TOLLIP TOM1L1 TOMM40L TOMM70 TOP2B TOPORS TOR1AIP2 TOX TPD52 TPRG1L TRAM1 TRAPPC2 TRAPPC4 TRAPPC6B TRAPPC8 TRDMT1 TRDN TRIB2 TRIM36 TRIM8 TRIP10 TRIP12 TRIP4 TRIR TRMT9B TRPM1 TRPM3 TRPS1 TSLIG2 TSLIG3B TSN TSPAN3 TSPAN31 TSPYL1 TSPYL2 TSR2 TSR3 TTC1 TTC32 TTC33 TTC39B TTC39C TTF1 TTR TUBGCP5 TUFM TULP1 TXNDC11 TXNDC15 TXNDC17 TYW1 TYW2 U2AF1L4 UACA UBA3 UBE2F UBE2H UBE2L3 UBE2Q2 UBE2W UBE3A UBL3 UBLCP1 UBN1 UBR1 UBXN2A UBXN6 UCHL1 UCHL5 UEVLD UFSP2 ULK4 UMPS UNC119 UNC119B UNC13A UNC13C UNC5C UPRT UQCC1 UQCRFS1 UQCRH URGCP UROS USH2A USP10 USP12 USP45 USP46 USP47 USP5 USP7 USP8 USP9X UST UTP15 UTP3 VAMP2 VASH1 VAT1L VCP VDAC1 VEGFB VEZT VIPR2 VLDLR VMA22 VN1R1 VOPP1 VPS13D VPS33A VPS35 VPS36 VPS37A VPS37C VPS41 VPS4A VPS8 VSNL1 VSX1 VSX2 VWA8 WAPL WBP2 WBP2NL WBP4 WDPCP WDR11 WDR17 WDR31 WDR35 WDR37 WDR47 WDR48 WDR73 WDR82 WDTC1 WFS1 WIF1 WLS WSCD2 WWC2 XIAP XPOT XRN2 YBX3 YIPF4 YPEL2 ZBTB20 ZBTB24 ZBTB35 ZBTB38 ZBTB4 ZC3H12B ZC3H13 ZC3H6 ZCCHC17 ZDHHC2 ZDHHC5 ZFAND1 ZFAND5 ZFAND6 ZFP2 ZFP82 ZFTRAF1 ZFX ZFYVE27 ZHX2 ZKSCAN1 ZMAT2 ZMYND11 ZMYND12 ZMYND19 ZNF10 ZNF106 ZNF12 ZNF14 ZNF224 ZNF229 ZNF23 ZNF26 ZNF30 ZNF322 ZNF358 ZNF415 ZNF417 ZNF420 ZNF441 ZNF467 ZNF470 ZNF483 ZNF512 ZNF514 ZNF529 ZNF540 ZNF564 ZNF573 ZNF578 ZNF585B ZNF622 ZNF652 ZNF699 ZNF701 ZNF709 ZNF75D ZNF768 ZNF770 ZNF776 ZNF780A ZNF780B ZNF782 ZNF791 ZNF804A ZNF841 ZNF844 ZRANB1 ZSCAN18 ZSCAN21 ZYG11B

Column: bjc2013283x2.xls-Table_S1-Unnamed_9
Caption: Click here for additional data file
Genes (1428): AADAT ABCA1 ABCC4 ACTBL2 ADGRE2 ADGRF1 ADGRF4 ADGRF5 ADGRG1 ADGRG6 ADGRG7 ADGRL4 ADH7 ADTRP AEN AKAP13 AKAP5 AKR1B1 ALG8 ALK ALOX5 AMPD1 ANKRD20A1 ANKRD36B ANKRD6 ANLN ANXA1 APCDD1 APCS APOLD1 ARHGAP11A ARHGAP11B ARHGAP28 ARHGEF39 ARL17A ARL5B ARRB1 ARRB2 AS3MT ASB15 ASF1B ASIC1 ASPM ATAD2 ATAD5 ATAT1 ATP5MC1 AUNIP AURKB AVPR1B B4GALT5 BAIAP2L1 BARD1 BAZ1A BFSP1 BLOC1S5 BMAL2 BMP5 BMPER BRCA2 BRIP1 BRK1 BTG3 BUB1 BUB1B C12orf75 C18orf54 C1GALT1 C1QC C1QTNF9 C1QTNF9B C1orf105 C20orf96 C2orf78 C4BPA C5orf34 C6orf15 C7 C7orf33 C9 C9orf57 CA12 CACNA2D1 CACNG4 CALHM4 CARHSP1 CARMIL1 CASP2 CASP5 CBX5 CC2D2B CCDC14 CCDC141 CCDC15 CCDC34 CCDC60 CCDC88C CCL11 CCL8 CCNA1 CCNA2 CCNB2 CCNE2 CCNG1 CCR8 CD1A CD1C CD24 CD244 CD302 CD34 CD36 CD52 CD5L CD69 CD80 CD84 CDC20 CDC25A CDC25C CDC45 CDC6 CDCA2 CDCA4 CDCA5 CDCA7 CDCA7L CDCA8 CDH17 CDH23 CDH9 CDIN1 CDK1 CDK2 CDKN2A CDKN3 CELF3 CENPA CENPE CENPF CENPI CENPK CENPN CENPO CENPQ CENPU CENPV CENPW CEP55 CFAP20DC CFHR1 CHAF1B CHEK1 CHRNA5 CHRNB4 CIP2A CKAP2 CKAP2L CKS1B CKS2 CLDN6 CLEC1B CLEC6A CLIC1 CLN6 CLRN2 CLXN CMSS1 CNBD1 CNGA3 CNIH2 CNTLN COL11A2 COX16 COX20 COX8A CPAP CPB2 CPXM1 CRABP2 CRACR2A CREB5 CRISP1 CRISP2 CRISP3 CRNN CSN1S1 CSN3 CSNK1G1 CT45A1 CT45A2 CT45A3 CT45A5 CT45A6 CTCFL CTPS1 CXADR CXCL10 CXCR4 CYP4A22 CYP4Z1 DAB1 DAZ1 DAZ2 DCC DCHS1 DCT DDB2 DDX11 DEFA3 DEFA6 DEFB105A DEFB107A DEFB108B DEFB109B DEFB110 DEFB114 DEFB115 DEFB116 DEFB121 DEFB124 DEFB125 DEFB126 DEFB128 DEFB129 DEFB130A DEFB134 DEFB4A DENND2C DEPDC1 DEPDC1B DERL3 DEUP1 DHFR DIAPH3 DLGAP5 DMC1 DNA2 DNAH8 DNAJC15 DNAJC5G DOCK8 DONSON DPP10 DPP4 DPPA3 DPRX DPT DPYS DPYSL5 DRAXIN DRC8 DRD5 DSC3 DSCC1 DSN1 DTL DYNAP E2F1 E2F7 E2F8 EDA2R EEIG2 EFNA5 ELFN1 ELOVL2 EMC3 EME1 EMP2 ENAH ENC1 EOGT EPCAM EPGN EPYC ERH ERV3-1 ERVFRD-1 ESCO2 ESPL1 ETNK2 EVI2B EXO1 EYA2 EZH2 F5 FAM111B FAM135B FAM177B FANCA FANCB FANCD2 FANCG FANCI FANCL FBL FBLN5 FBXO10 FBXO17 FBXO43 FBXO5 FBXO9 FCGR1A FCGR2C FDCSP FER1L6 FIGNL2 FILIP1 FKBP1A FKBP6 FMO1 FN1 FNBP1L FOXM1 FREM1 FREM3 FRG1 FSIP2 FUZ FXYD5 GABRE GABRQ GADD45G GAGE12B GAGE12G GAGE12I GAGE12J GALNT12 GALNT5 GALNT8 GARIN4 GAS2L3 GCM1 GDA GDPD4 GEN1 GGH GHSR GIMAP5 GINS1 GINS2 GJC1 GK2 GLYAT GLYATL1 GLYATL2 GNB4 GNG10 GNG4 GNG5 GOLGA6L1 GPNMB GPR141 GPR15 GPR18 GPR180 GPR19 GPR21 GPR32 GPR52 GPR63 GPR83 GPR84 GPRC6A GPX5 GPX6 GRIK2 GRIK4 GRM4 GSTA1 GSTA2 GSTT2 GTSF1 GYPA H1-1 H1-4 H1-5 H2AC11 H2AC13 H2AC15 H2AC16 H2AC17 H2AC21 H2AC4 H2AC6 H2AZ1 H2BC11 H2BC12 H2BC13 H2BC14 H2BC17 H2BC18 H2BC3 H2BC9 H3C1 H3C10 H3C11 H3C12 H3C13 H3C15 H3C2 H3C3 H3C4 H3C6 H3C7 H3C8 H4C11 H4C12 H4C13 H4C4 H4C5 H4C8 H4C9 HAPLN1 HAS2 HAUS1 HAUS2 HBD HELLS HIP1 HJURP HLA-DQA2 HLA-DQB1 HMGA1 HMGA2 HMGB3 HMMR HNF4G HNRNPA1 HNRNPCL1 HOXA2 HROB HSD3B1 HSPA2 HTR1A HTR3D IAPP IDH2 IER3IP1 IFI44L IFIT1B IFITM1 IFNA17 IFNA4 IGDCC3 IGF2BP1 IGF2BP3 IGK IGSF21 IKBIP IL20 IL2RG ILF2 INTS7 IQGAP3 IRAK3 ISYNA1 ITGB3BP ITPR3 ITPRIPL1 JAM2 JPH1 JPT1 KCNA10 KCNH1 KCNJ16 KCNK2 KCNQ5 KCNS3 KCNT2 KEL KERA KIAA1549L KIAA1755 KIF11 KIF14 KIF15 KIF18A KIF18B KIF20A KIF20B KIF23 KIF24 KIF2C KIF4A KIFC1 KIR2DL1 KIR2DL2 KIR2DL3 KIR2DL4 KIR2DS2 KIR2DS4 KL KLF11 KLHDC8B KLK5 KMO KNG1 KNL1 KNTC1 KPNA2 KPRP KRT6C KRTAP10-11 KRTAP10-3 KRTAP10-4 KRTAP11-1 KRTAP12-2 KRTAP12-4 KRTAP13-3 KRTAP13-4 KRTAP15-1 KRTAP19-1 KRTAP19-5 KRTAP19-7 KRTAP19-8 KRTAP20-1 KRTAP20-4 KRTAP21-1 KRTAP26-1 KRTAP4-1 KRTAP4-11 KRTAP4-12 KRTAP4-2 KRTAP4-3 KRTAP4-4 KRTAP4-5 KRTAP4-7 KRTAP4-9 KRTAP5-10 KRTAP5-11 KRTAP5-2 KRTAP5-4 KRTAP5-5 KRTAP5-6 KRTAP6-3 KRTAP9-2 KRTAP9-3 KRTAP9-4 KRTAP9-8 KYNU LAIR2 LAMA1 LAMA3 LAMB1 LCE1B LCE1C LCE2A LCE2B LCE2C LCE2D LCE3D LCE3E LCN8 LDLRAD3 LECT2 LEFTY2 LELP1 LGALS9 LGALS9C LHFPL5 LIN28A LIN28B LLPH LMAN2 LMO3 LOXL1 LOXL4 LRFN2 LRR1 LRRC34 LRRC37A2 LRRC63 LRRC9 LRRCC1 LRRTM2 LRTM3 LTBP1 LY6G5B LY6G6C LYPD4 LYZ MAD2L1 MAML2 MAS1L MASTL MBD3L2 MBD3L3 MBD3L5 MBNL3 MC3R MCC MCM10 MCM2 MCM3 MCM5 MCM6 MCM7 MCOLN3 ME3 MED21 MELK MEP1A MGP MGST1 MIS18BP1 MKI67 MLANA MLLT11 MMP12 MMP16 MMS22L MND1 MNS1 MPEG1 MPLKIP MPP3 MPPED2 MRC1 MRGPRX2 MRGPRX3 MROH9 MRPS11 MS4A5 MS4A6A MS4A6E MSH5 MT-ND2 MTARC2 MTFR2 MTHFD1L MTHFD2 MUC12 MUC15 MUC19 MUC21 MUC7 MUCL1 MUCL3 MYB MYBL1 MYBL2 MYCN MYEOV MYO16 NAA11 NAALAD2 NANOG NANOS1 NCAPG NCAPG2 NCAPH NCKAP5 NCMAP NCR2 NCR3LG1 NDC80 NEDD4 NEIL3 NEK2 NETO2 NEUROD4 NFE2L3 NIPAL2 NIT2 NLRP11 NMU NMUR2 NNAT NPIPB15 NPIPB3 NPL NPNT NR5A2 NREP NRM NRXN1 NT5DC2 NUF2 NUP155 NUP210 NUP62CL NUP85 NUSAP1 NXPE1 OLAH OLFM1 OPN5 OPRPN OR10A2 OR10A4 OR10A6 OR10A7 OR10D3 OR10G2 OR10G3 OR10G4 OR10G6 OR10G7 OR10G8 OR10G9 OR10H2 OR10H3 OR10H4 OR10J1 OR10J5 OR10K1 OR10K2 OR10P1 OR10Q1 OR10R2 OR10S1 OR10T2 OR10V1 OR10W1 OR10X1 OR10Z1 OR11A1 OR11H1 OR11H4 OR11L1 OR12D2 OR12D3 OR13C3 OR13C4 OR13C9 OR13F1 OR13G1 OR14A16 OR14A2 OR14C36 OR14I1 OR14J1 OR1A2 OR1C1 OR1D2 OR1D5 OR1E1 OR1F1 OR1G1 OR1J2 OR1J4 OR1L1 OR1L3 OR1L4 OR1L8 OR1M1 OR1N1 OR1N2 OR1Q1 OR1S1 OR1S2 OR2A1 OR2A12 OR2A14 OR2A2 OR2A4 OR2A5 OR2A7 OR2AE1 OR2AG1 OR2AG2 OR2AJ1 OR2AK2 OR2AP1 OR2AT4 OR2B2 OR2B3 OR2B6 OR2D2 OR2D3 OR2F2 OR2G2 OR2G3 OR2G6 OR2H1 OR2H2 OR2J1 OR2J2 OR2J3 OR2K2 OR2L2 OR2L5 OR2L8 OR2M2 OR2M3 OR2M4 OR2M5 OR2T1 OR2T10 OR2T11 OR2T12 OR2T2 OR2T27 OR2T29 OR2T3 OR2T33 OR2T34 OR2T35 OR2T4 OR2T5 OR2T8 OR2V1 OR2V2 OR2W1 OR2Z1 OR4A47 OR4C12 OR4C13 OR4C16 OR4C3 OR4C45 OR4C46 OR4C5 OR4C6 OR4D1 OR4D10 OR4D5 OR4E2 OR4F15 OR4F16 OR4F17 OR4F21 OR4F6 OR4K1 OR4K13 OR4K14 OR4K15 OR4K17 OR4K2 OR4K5 OR4L1 OR4M1 OR4M2 OR4N2 OR4N4 OR4N5 OR4P4 OR4Q2 OR4Q3 OR4S1 OR4S2 OR4X1 OR4X2 OR51A2 OR51A4 OR51A7 OR51B2 OR51B4 OR51B5 OR51B6 OR51D1 OR51E1 OR51E2 OR51F1 OR51F2 OR51G1 OR51G2 OR51I1 OR51I2 OR51L1 OR51M1 OR51Q1 OR51S1 OR51T1 OR51V1 OR52A1 OR52A5 OR52B4 OR52B6 OR52D1 OR52E2 OR52E4 OR52E5 OR52E6 OR52E8 OR52H1 OR52I1 OR52I2 OR52J3 OR52K1 OR52L1 OR52M1 OR52N1 OR52N2 OR52N4 OR52N5 OR52R1 OR52W1 OR56A1 OR56A3 OR56A4 OR56A5 OR56B1 OR56B4 OR5A2 OR5AK2 OR5AP2 OR5AR1 OR5AS1 OR5AU1 OR5B12 OR5B17 OR5B2 OR5B21 OR5B3 OR5D13 OR5D14 OR5D16 OR5D18 OR5D3 OR5F1 OR5H1 OR5H14 OR5H15 OR5H2 OR5I1 OR5J2 OR5K2 OR5K3 OR5L1 OR5L2 OR5M10 OR5M11 OR5M3 OR5M9 OR5T2 OR5V1 OR5W2 OR6A2 OR6B1 OR6B2 OR6C3 OR6C4 OR6C65 OR6C74 OR6C75 OR6C76 OR6F1 OR6K2 OR6K6 OR6M1 OR6N1 OR6N2 OR6P1 OR6Q1 OR6S1 OR6T1 OR6V1 OR6X1 OR6Y1 OR7A17 OR7A5 OR7C1 OR7C2 OR7E24 OR7G1 OR7G3 OR8A1 OR8B12 OR8B2 OR8B3 OR8B4 OR8B8 OR8D2 OR8G5 OR8H1 OR8H2 OR8H3 OR8I2 OR8K1 OR8K3 OR8K5 OR8S1 OR8U1 OR8U3 OR9A2 OR9A4 OR9G1 OR9G4 OR9I1 OR9K2 OR9Q2 ORC1 ORM2 OSBPL3 OTOR OTULINL OTX2 OXGR1 P2RY10 P2RY4 P4HA2 PAFAH1B3 PALMD PAPOLB PAPPA PARPBP PAWR PBK PBOV1 PBX1 PCDHB11 PCDHB3 PCGF6 PCLAF PCMTD1 PCOLCE2 PDE1C PEG10 PGA3 PGA4 PGA5 PGLYRP4 PHF19 PI15 PIDD1 PIEZO2 PIM1 PIMREG PKHD1L1 PLA2G4A PLA2G7 PLAC8 PLCL2 PLEKHG2 PLET1 PLK1 PLK4 PLTP PM20D1 PMAIP1 PMS1 POLE POLE2 POLH POLQ POLR3G POM121 POM121L2 POTEB POTEC POTED POTEE POTEF POTEG POTEM POU1F1 PPAT PPEF1 PPFIBP2 PPIAL4A PPIAL4G PPIB PPP4R4 PRAME PRAMEF11 PRAMEF15 PRAMEF4 PRAMEF5 PRC1 PRDM1 PRICKLE2 PRIM1 PRIM2 PRKX PROKR1 PRPS2 PRR11 PRR20A PRR21 PRRT2 PRRX1 PRSS2 PRSS37 PRSS58 PRTFDC1 PSG1 PSG11 PSG5 PSG7 PSMA2 PSMG2 PTBP2 PTCH2 PTCHD4 PTGFR PTGS1 PTGS2 PTH PTMA PXMP2 QRFPR RAB3B RACGAP1 RAD18 RAD51 RAD51AP1 RAD54L RAI14 RAPGEF5 RASEF RASGEF1B RBBP8 RBP4 REC8 REG1B RFC1 RFC3 RFC4 RFC5 RFPL4A RFX7 RGS13 RGS17 RGS21 RHEX RIIAD1 RINT1 RNASEH2B ROBO2 ROBO4 RPAIN RPL10 RPL23A RPL30 RPL31 RPL41 RPL7 RPLP0 RPP21 RPP40 RPS10 RPS19 RPS20 RPS26 RPS27L RRM2 RSPO1 RTKN2 RTL4 RUMY4 RUNX2 RXRG S100A12 S100A9 SACK1B SACK1D SALL1 SAMD9 SCD SCGB2A1 SCN11A SCYL3 SDHC SDHD SELE SEMA3C SEMA6D SENP1 SEPTIN14 SEPTIN3 SEPTIN4 SERPINB13 SERPINB3 SERTAD4 SETMAR SF3B6 SFT2D2 SGCD SGK3 SGO1 SGO2 SHCBP1 SHISA3 SHISA5 SIRPD SIRPG SKA1 SKA2 SKA3 SKP2 SLAMF8 SLC10A2 SLC10A6 SLC13A1 SLC13A2 SLC15A1 SLC15A5 SLC16A12 SLC16A2 SLC17A1 SLC17A2 SLC17A3 SLC17A4 SLC22A10 SLC22A24 SLC24A5 SLC25A40 SLC26A3 SLC26A8 SLC28A3 SLC29A3 SLC2A2 SLC38A11 SLC38A5 SLC44A5 SLC5A12 SLC7A13 SLC7A3 SLCO4C1 SLF1 SLFN11 SLFN12L SLFN13 SMAD2 SMC2 SMC3 SMC4 SMC5 SMCO4 SMCP SMR3A SMTN SNCAIP SNRNP25 SNRPA SNRPB SNRPE SOX5 SPA17 SPAG17 SPAG5 SPARC SPATA18 SPATA22 SPATA31C1 SPIN4 SPINK9 SPRR1A SPRR2A SPRR2B SPRR2D SPRR2E SPRR2G SPRYD4 SRGAP2B SRXN1 SSR2 SSRP1 SSX2 SSX4 SSX7 ST6GAL1 ST8SIA2 STAMBPL1 STC1 STIL STK17B STK32B STK38 STMN1 STOX1 STRA6 STRADB STX19 STXBP5L SULT1C3 SULT1C4 SUSD2 SYK SYNDIG1 SYTL4 TAAR6 TAAR9 TACC3 TAF1B TAF1D TAFA2 TAGLN2 TARP TAS2R10 TAS2R13 TAS2R14 TAS2R16 TAS2R20 TAS2R3 TAS2R31 TAS2R38 TAS2R39 TAS2R4 TAS2R40 TAS2R41 TAS2R42 TAS2R50 TAS2R8 TAS2R9 TBC1D1 TBC1D4 TCAF1 TCF12 TCF19 TCN1 TDP1 TEDDM1 TEX15 TFAP2D TFDP1 TFEC TFF1 TGFBR1 THOC6 THRB TICRR TIMP2 TINAG TJP3 TLE3 TM4SF19 TM4SF4 TMC7 TMEM123 TMEM14A TMEM212 TMEM217 TMEM243 TMEM60 TMEM68 TMEM97 TMPO TMPRSS11E TMPRSS6 TMSB10 TMSB15A TMSB15B TMSB4X TNFRSF10B TOP2A TP53I11 TP53TG3 TPBG TPRX1 TPX2 TRAF5 TRAM2 TRIM22 TRIM43 TRIM49 TRIM49D2 TRIM51 TRIM52 TRIM59 TRIM61 TRIM64 TRIP13 TROAP TRPV4 TSBP1 TSPAN11 TSPAN18 TTK TTN TUBAL3 TUBB TUBG1 TXNIP TYMS UBD UBE2C UBE2S UBE2T UBTFL1 UCP2 UFC1 UGT2A1 UGT2A3 UGT2B10 UGT2B15 UGT2B4 UGT2B7 UHRF1 UIMC1 UNG USP3 USP49 VCAN VKORC1 VN1R2 VN1R3 VPS37A VXN WDR76 WEE1 WFDC1 WFDC13 WFDC6 WSCD1 XCR1 XKR4 XRCC2 XYLB YPEL1 ZBBX ZC3HAV1L ZDHHC15 ZEB1 ZNF107 ZNF184 ZNF195 ZNF253 ZNF367 ZNF480 ZNF486 ZNF532 ZNF675 ZNF678 ZNF679 ZNF681 ZNF695 ZNF704 ZNF724 ZNF730 ZNF738 ZNF774 ZNF850 ZNF90 ZWILCH ZWINT
